Paper: PMC6461621
Gene lists read by software from the paper's tables and supplementary files (Rummagene). Names were converted to human gene symbols, whatever the organism studied; row order is not kept.

Column: 41467_2019_9634_MOESM5_ESM.xlsx-Sheet1-Genes
Caption: (Bio-Rad). Quantitative real-time PCRs were carried out using the primers listed in Supplementary Data **2**  Supplementary Data 2
Genes (54): AGA, ARL8B, ARSA, ARSB, ASAH1, ATG10, ATG14, ATG2B, ATG9A, ATG9B, ATP6V0E1, ATP6V1C1, ATP6V1D, ATP6V1E1, ATP6V1G1, ATP6V1H, CLCN7, CLN3, CTSA, CTSB, CTSD, CTSF, CTSS, CTSZ, GALC, GALNS, GBA1, GLA, GM2A, GNS, HEXA, HEXB, HPS1, HPS4, IDS, MAP1LC3A, MCOLN1, NAGLU, NEU1, NPC2, PIP4P1, PIP4P2, PSAP, SCPEP1, SGSH, SNAI1, SNAI2, TFEB, TPP1, TWIST1, ULK1, ULK2, WIPI1, ZEB1

Column: 41467_2019_9634_MOESM4_ESM.xlsx-Data_S1a-List_of_75_top-ranked_and_significantly_enriched_FDRp_0_01_autophagy_-lysosomal_related_genes_in_GSEA_analsyis_of_TFEB_S142A_vs_S142E_mutants; 41467_2019_9634_MOESM4_ESM.xlsx-Data_S1a-Unnamed_1
Caption: Supplementary Data 1
Genes (75): ANPEP, ARL8B, ARSA, ARSB, ARSG, ATG10, ATG13, ATG14, ATG2A, ATG2B, ATG4B, ATG4C, ATG4D, ATG9B, ATP13A2, ATP6V0A4, ATP6V0B, ATP6V0C, ATP6V0D1, ATP6V0E1, ATP6V1A, ATP6V1B1, ATP6V1C1, ATP6V1C2, ATP6V1E1, ATP6V1F, CD63, CLCN5, CLN3, CTSF, CTSK, CTSO, CTSS, CTSW, DNASE2, DPP4, DPP7, GABARAP, GABARAPL2, GALC, GBA1, GLB1L, GNS, HEXA, HPS3, LAMP2, LAMTOR1, LAMTOR2, LIPA, MAN2B1, MANBA, MAP1LC3A, MAP1LC3B, MCOLN1, NAGLU, PIK3C3, RGS19, SCARB2, SGSH, SLC12A4, SLC15A3, SLC17A5, SLC26A11, SLC36A1, SLC44A2, SMPD1, SQSTM1, TFEB, TMEM175, TPP1, ULK1, UVRAG, VAMP1, VPS11, VPS8

Column: 41467_2019_9634_MOESM4_ESM.xlsx-Data_S1b-Average_gene_expression_log2_of_differentially_expressed_genes_involved_in_melanocyte_differentiation_FDRp_0_05; 41467_2019_9634_MOESM4_ESM.xlsx-Data_S1b-Unnamed_1
Caption: Supplementary Data 1
Genes (34): ADAM10, BMPR1A, CCR3, CD160, CD164, CD58, CD59, CITED1, GPR143, IFNGR1, IL13RA1, IL13RA2, IL2RB, ITGA1, ITGA6, ITGAV, JAG1, LAMP2, MC1R, MITF, MLANA, MPL, MREG, MSR1, NRP1, OCA2, PDGFRA, PRNP, SIGLEC7, SIRPG, SLC44A1, TFRC, TLR2, TLR4

Column: 41467_2019_9634_MOESM4_ESM.xlsx-Data_S1c-Average_gene_expression_log2_of_differentially_expressed_EMT-signature_genes_FDRp_0_05; 41467_2019_9634_MOESM4_ESM.xlsx-Data_S1c-Unnamed_1
Caption: Supplementary Data 1
Genes (47): ACVR1, AKT1, BCL2L1, BOP1, CDH1, CDH2, CSK, DAB2, EIF3I, ENG, ERBB2, EZR, FGF2, FSCN2, HMGA2, HOXB9, HRAS, HSPB1, ITGA6, LAMA5, LEF1, MAPK3, MRTFA, MTA1, NFIC, NOG, PDE4A, PHLDA1, PIN1, PKP3, SCRIB, SEMA4C, SNAI1, SNAI2, STAT5A, STK11, TAB1, TBX2, TCF7, TGFB3, TWIST1, TWIST2, VIM, WNT5A, YWHAZ, ZEB1, ZEB2

Column: 41467_2019_9634_MOESM4_ESM.xlsx-Data_S1d-Average_gene_expression_log2_of_TGFbeta-targeted_differentially_expressed_genes_FDRp_0_05; 41467_2019_9634_MOESM4_ESM.xlsx-Data_S1d-Unnamed_1
Caption: Supplementary Data 1
Genes (19): GDF1, HOXC9, HRAS, INHBE, IRF7, JUNB, JUND, LEFTY1, MAP4K1, MAPK11, MAPK12, MAPK3, NKX2-5, NODAL, PIAS4, RRAS, TAB1, TLX2, VNN1

Column: 41467_2019_9634_MOESM4_ESM.xlsx-Data_S1e-Differentially_expressed_TGFbeta-target_genes_upregulated_in_TFEB_S142E_mutant_tumor_over_vector_FDR_p_0_05; 41467_2019_9634_MOESM4_ESM.xlsx-Data_S1e-Unnamed_1
Caption: Supplementary Data 1
Genes (22): ACVR1B, ACVR2B, APC, BMP2, BMP8B, FOSL1, FOXH1, GDF1, GDF11, GDNF, HRAS, INHBA, JUN, MAPK12, PMEPA1, RAF1, RUNX3, SMAD7, SMURF1, SMURF2, TLL2, ZFYVE9

Column: 41467_2019_9634_MOESM4_ESM.xlsx-Table_S1f-Differentially_expressed_TGFbeta_target_genes_downregulated_in_TFEB_S142A_mutant_tumor_over_vector_FDRp_0_05; 41467_2019_9634_MOESM4_ESM.xlsx-Table_S1f-Unnamed_1
Caption: Supplementary Data 1
Genes (25): BGN, CITED2, COL5A1, FAP, FOXH1, GDF1, GDF15, GDF9, GSC, HRAS, IL6, IRF7, JUND, MAP4K1, MAPK10, MAPK12, NKX2-5, PITX2, RRAS, RUNX2, SMAD6, TLL1, TLX2, VASN, VDR
